Paper: PMC11237048 (part 1 of 2)
Gene lists read by software from the paper's tables and supplementary files (Rummagene). Names were converted to human gene symbols, whatever the organism studied; row order is not kept.

Column: 41598_2024_64364_MOESM1_ESM.pdf-4-gene_id; 41598_2024_64364_MOESM1_ESM.pdf-4-gene_name
Genes (63): ACTA2 ACTN1 ADAM12 ADAM33 ADM AEBP1 AHNAK2 ANTXR1 APCDD1 APLP2 ATP2B4 B4GALT1 BGN CALD1 CCN2 CLDN11 CNN2 CNN3 COL10A1 COL12A1 COL1A1 COL4A2 COL5A2 COL7A1 COL8A1 COMP DCN ELN EMP1 ENPP2 FBXO32 FLNA FN1 FNDC1 FRMD6 HMCN1 IGFBP3 INHBA ITGA11 ITGB5 LRRC15 LTBP2 MYH9 MYL9 NNMT NT5E PALLD PAM PLPP3 POSTN PTK7 PTTG1IP PXDN SERPINE1 SH3PXD2A SPARC TAGLN TGFBI THBS1 TNXB TPM1 TPM2 VCAN

Column: 41598_2024_64364_MOESM1_ESM.pdf-5-ENSG00000133816; 41598_2024_64364_MOESM1_ESM.pdf-5-MICAL2
Genes (65): ACTB ACTN4 ADAM19 ALDH1B1 AMIGO2 ATP10A CAV1 CNN1 COL11A1 COL14A1 COL4A1 COL8A2 COLEC12 CRABP2 CRISPLD2 CSRP1 CTHRC1 DACT1 DSP EDIL3 ENC1 EXTL1 FSTL3 GREM1 HAPLN1 IGFBP6 IGFBP7 IVNS1ABP KCNK2 KIF26B LTBP1 NREP NRP2 NTM OLFML2A PDLIM5 PDLIM7 PMEPA1 PPL PPME1 PRELP PRSS23 PTGIS RAI14 RARRES2 RCAN2 RFLNB S100A10 SDC1 SEMA7A SERPINH1 SLC7A5 SPHK1 SVEP1 SYNE3 TGFBR3 TGM2 TMTC1 TNFRSF12A TNS1 TP53I3 TXNIP UNC5B XYLT1 ZFP36L2

Column: 41598_2024_64364_MOESM1_ESM.pdf-6-ENSG00000122966; 41598_2024_64364_MOESM1_ESM.pdf-6-CIT
Genes (65): ABI3BP AKR1C1 ANKRD33B ANPEP ANXA6 AQP1 BACE2 CD109 CD44 CDH11 CEMIP2 CFL1 COL5A1 CSRP2 CTSC CTSL DPYSL3 DSE FABP3 FBN1 FZD8 GADD45B GALNT10 GDF6 GLS HIF1A HTRA3 IGFBP5 IL1R1 ITGAV ITGB1 ITGBL1 JCAD JPH2 KLF4 LBH LIMCH1 LIMS1 LMOD1 LRRN4CL MAGED1 MMP14 MMP2 MRC2 MYL6 NIBAN1 NRG1 OXTR PLOD2 PLXDC2 PLXND1 ROBO2 RUNX1 SEMA3A SOD3 SOX9 SPTBN1 STS TKT TNC TRIB2 TWIST2 VIM VSIR ZFP36

Column: 41598_2024_64364_MOESM1_ESM.pdf-7-ENSG00000038382
Genes (62): AHNAK ARHGAP1 ATP2B1 C1orf198 CCBE1 CCN4 CCN5 CCND1 CD55 CD81 COL1A2 DAP DCBLD1 DDIT4L DIO2 DNM1 DPP4 DPT DRAM1 ECE1 EGFR ENAH FBLN2 FBLN5 GAS6 GRAMD2B HMGA1 ICAM1 IL6ST ITGA1 KCNE4 LAMA4 LMCD1 LMO7 LY6E MASP1 MFAP2 MMP11 MPZL1 MXRA5 MYLK NTN4 NUAK1 OSR2 PDGFRA PHLDA1 PLEKHG4 PODNL1 PPP1R13L PRLR PSG1 RCN3 RGMB SLC38A5 SPECC1 STK38L TENM3 TMEM158 TPM4 TSPAN2 WFDC1 ZYX

Column: 41598_2024_64364_MOESM1_ESM.pdf-7-TRIO
Genes (63): AHNAK ARHGAP1 ATP2B1 C1orf198 CCBE1 CCN4 CCN5 CCND1 CD55 CD81 COL1A2 DAP DCBLD1 DDIT4L DIO2 DNM1 DPP4 DPT DRAM1 ECE1 EGFR ENAH FBLN2 FBLN5 GAS6 GRAMD2B HMGA1 ICAM1 IL6ST ITGA1 KCNE4 LAMA4 LMCD1 LMO7 LY6E MASP1 MFAP2 MMP11 MPZL1 MXRA5 MYLK NTN4 NUAK1 OSR2 PDGFRA PHLDA1 PLEKHG4 PODNL1 PPP1R13L PRLR PSG1 RCN3 RGMB SLC38A5 SOD2 SPECC1 STK38L TENM3 TMEM158 TPM4 TSPAN2 WFDC1 ZYX

Column: 41598_2024_64364_MOESM1_ESM.pdf-8-ENSG00000103187; 41598_2024_64364_MOESM1_ESM.pdf-8-COTL1
Genes (64): ACAN ACTC1 ADAMTS2 ADAMTS4 ANK2 ANTXR2 ARF4 ARHGAP31 ARSB CAP1 CAPZB CDC14B CDKN2B CELSR1 CTSK DENND3 DKK1 DOCK2 DSEL EMILIN2 FBLIM1 FEM1B FERMT2 GPC4 GPX4 HIP1 HSPB1 IFFO1 IGSF10 KITLG LIMK1 LOXL2 LRRN3 LYNX1 MATN2 MORF4L2 MRAS MT2A NEK7 P3H1 PAWR PCYOX1 PDCD4 PFN1 PRPS1 PRRX1 PTGFR QSOX1 RECK REV3L SERPINB7 SERPINF1 SLC2A1 SLC3A2 SORBS2 SPDL1 SSR3 SVIL TES TLN1 TRIOBP TSPAN13 VIT WDR1

Column: 41598_2024_64364_MOESM1_ESM.pdf-9-ENSG00000154262; 41598_2024_64364_MOESM1_ESM.pdf-9-ABCA6
Genes (65): ABCA9 ACKR3 ADAMTS12 ADAMTSL1 ADD3 ADH5 ANKH ANKRD1 ARPC5 ATP2A2 BDKRB2 BHLHE40 CADM1 CALM2 CDH13 CELF2 CEMIP CHPF CPED1 CTPS1 CYBRD1 DCLK2 EFHD1 EMILIN1 FAM20C FKBP10 FLG GPSM2 GXYLT2 IER3 IL6 ITPR3 LIF LMNA LRRC59 MAN1A1 MAP1B MAP7D1 MRGPRF NCAM1 OSR1 P3H4 P4HA2 PDLIM4 PTX3 PYCR1 RCC2 RIPOR2 RNF24 S1PR3 SASH1 SCARF2 SKIL SLC16A3 SLC1A2 SORT1 TNFRSF11B TRIM2 USP53 VASP VDR VMP1 WNT5A WWC2 ZNF281

Column: 41598_2024_64364_MOESM1_ESM.pdf-10-ENSG00000102760
Genes (62): ACE ACLY ACTR3 ALDH1L2 ALDH3A2 AMZ1 ANKRD44 AP2M1 ARFGAP1 ARID5A ATP1B1 CCNG1 CDC42SE1 COL16A1 CUBN CXCL12 DAPK3 EHD3 EZR FYN GALNT16 GARS1 HTRA1 IDS INHBB JUN KIT KLF10 KRT7 MARCKS MEDAG MEGF6 MFAP3L MSRB3 MXRA8 MYL12A NEDD4 NEXN NRP1 OLFML1 PDGFD PHLDB1 PICALM PLXNC1 PRAG1 RALA SECTM1 SESN3 SLC39A7 SLC9A9 SNX21 SNX9 SPOCK1 SRF SULF2 TFPI TTYH3 TUBA1A TUBB6 WNT5B WSB2 ZFAND5

Column: 41598_2024_64364_MOESM1_ESM.pdf-10-RGCC
Genes (61): ACE ACLY ACTR3 ALDH1L2 ALDH3A2 AMZ1 ANKRD44 AP2M1 ARFGAP1 ARID5A ATP1B1 CCNG1 CDC42SE1 COL16A1 CUBN CXCL12 DAPK3 EHD3 EZR FYN GALNT16 HTRA1 IDS INHBB JUN KIT KLF10 KRT7 MARCKS MEDAG MEGF6 MFAP3L MSRB3 MXRA8 MYL12A NEDD4 NEXN NRP1 OLFML1 PDGFD PHLDB1 PICALM PLXNC1 PRAG1 RALA SECTM1 SESN3 SLC39A7 SLC9A9 SNX21 SNX9 SPOCK1 SRF SULF2 TFPI TTYH3 TUBA1A TUBB6 WNT5B WSB2 ZFAND5

Column: 41598_2024_64364_MOESM1_ESM.pdf-11-ENSG00000162545
Genes (62): ACVRL1 AKAP12 ANGPT1 AOX1 APOD BAG2 C1orf21 CD248 CHDH CHPF2 CKB CREB3L2 DYRK2 FAAP100 FHL2 FURIN GOPC GPRC5B GPX7 HBEGF HSPB7 IL11 IPO5 KCTD15 KDELR3 LMO4 LPIN1 LSAMP LSS MAGED2 MBP MCAM MMP3 MOXD1 MTSS1 NAV3 NEK6 OLFML2B OSTC PIK3R1 PLA2R1 PPIB PSD3 PXK RALGPS2 RFTN1 S100A16 S100A4 SEC24D SEPTIN9 SERTAD4 SGCD SH3BGRL3 SMAD3 SORBS3 STEAP3 SUN1 SYNE1 TBC1D8 TMEM119 TRERF1 ZSWIM4

Column: 41598_2024_64364_MOESM1_ESM.pdf-11-CAMK2N1
Genes (61): ACVRL1 AKAP12 ANGPT1 AOX1 APOD BAG2 C1orf21 CD248 CHDH CHPF2 CKB CREB3L2 DYRK2 FAAP100 FHL2 FURIN GOPC GPRC5B GPX7 HBEGF HSPB7 IL11 IPO5 KCTD15 KDELR3 LMO4 LPIN1 LSAMP LSS MAGED2 MBP MCAM MMP3 MOXD1 MTSS1 NAV3 NEK6 OLFML2B OSTC PIK3R1 PLA2R1 PPIB PSD3 PXK RALGPS2 RFTN1 S100A16 S100A4 SEC24D SERTAD4 SGCD SH3BGRL3 SMAD3 SORBS3 STEAP3 SUN1 SYNE1 TBC1D8 TMEM119 TRERF1 ZSWIM4

Column: 41598_2024_64364_MOESM1_ESM.pdf-12-ENSG00000110237
Genes (65): ABCC3 ABHD4 AKR1C2 AOPEP APBB2 C1QTNF6 C2CD3 CABLES1 CCDC102B CCN3 CLTCL1 CMKLR2 COPG1 CPXM2 CSF1 CTNND1 DKK2 DNAJB6 DVL3 EIF1AX EIF3E EOGT EXOSC9 FAM168A FAM20A FGF2 FHL1 FNIP2 FST GALNT1 GBP1 GLIS3 GOLGA2 HYOU1 IDH2 IL6R KCNH1 KCNJ2 MAT2A MEX3B MINDY2 NAV2 NR1D2 NXN P4HA3 PGM2L1 PHF20L1 PLAT RAB11FIP2 RUSC2 SEMA3D SH3BP4 SH3D19 SHROOM2 SSTR1 STAT3 TENM4 TGFB1I1 TMEM204 TNFRSF19 TPCN1 TRIM32 TXNRD1 UACA XBP1

Column: 41598_2024_64364_MOESM1_ESM.pdf-12-ARHGEF17
Genes (64): ABCC3 ABHD4 AKR1C2 AOPEP APBB2 C1QTNF6 C2CD3 CABLES1 CCDC102B CLTCL1 CMKLR2 COPG1 CPXM2 CSF1 CTNND1 DKK2 DNAJB6 DVL3 EIF1AX EIF3E EOGT EXOSC9 FAM168A FAM20A FGF2 FHL1 FNIP2 FST GALNT1 GBP1 GLIS3 GOLGA2 HYOU1 IDH2 IL6R KCNH1 KCNJ2 MAT2A MEX3B MINDY2 NAV2 NR1D2 NXN P4HA3 PGM2L1 PHF20L1 PLAT RAB11FIP2 RUSC2 SEMA3D SH3BP4 SH3D19 SHROOM2 SSTR1 STAT3 TENM4 TGFB1I1 TMEM204 TNFRSF19 TPCN1 TRIM32 TXNRD1 UACA XBP1

Column: 41598_2024_64364_MOESM1_ESM.pdf-13-ENSG00000189001; 41598_2024_64364_MOESM1_ESM.pdf-13-SBSN
Genes (60): ABTB2 ADGRE5 ALDH18A1 ANXA4 ARHGAP12 ARSI ASPN B3GALT2 B4GALT5 BMERB1 CAMK2D CAVIN4 CD9 CDC25B CDC42EP4 DBN1 EPHX1 FBXL22 FGD4 FOXO3 FTSJ1 FZD2 HERPUD1 HMGXB3 HSD3B7 IL20RB IL32 IRAG1 JUNB KDELR2 LIMS2 LIPA LRRFIP2 LUZP1 MXRA7 MYO1E NEGR1 NET1 NIPAL2 NIPAL3 NR3C1 PSG2 PSG5 PTGS1 RAP1B RSPO3 RUNX2 SBNO2 SEC13 SELENOM SEMA3B SEMA3F SH3BP5L SLC39A14 SLC5A3 SLC7A14 SOX4 STOM UCHL1 VGLL4

Column: 41598_2024_64364_MOESM1_ESM.pdf-14-ENSG00000134882; 41598_2024_64364_MOESM1_ESM.pdf-14-UBAC2
Genes (65): ACOT2 AKT3 ANKLE2 ANLN APOL3 APPL2 ARID5B ARL6IP5 ATP8B1 C11orf24 CA12 CAP2 CCDC85B CDC42EP1 CDK14 CENPF CORO2B DAPK1 DIXDC1 DMKN DTNA EFR3A EVC FOXD1 GRIA1 HIVEP3 HUNK IDH1 IFNGR2 IRS2 ITGA7 JADE2 KCTD20 LGALS3 LIMK2 LOXL3 LRP5 LRRC8A LRRK2 MAPRE1 MFAP4 NFKBIZ NQO1 NR2F2 NUPR1 OSBPL10 PAMR1 PCDHGC3 PKD1L2 PKIG PLXNA2 RAPGEF1 SAP30L SDK2 SLC17A9 SLIT3 SMIM43 SRPX TBX3 TEAD3 THRB TMED9 TRAF5 TSPYL4 VAMP4

Column: 41598_2024_64364_MOESM1_ESM.pdf-15-ENSG00000162493
Genes (62): ANKRD28 APOL1 BCAR1 BICC1 BOK C3 CCL2 CD47 CDH2 CDKN2C CDON CDR2L CSGALNACT2 DCLK1 DYSF EPHB6 F10 FOXP1 GNB4 HERC4 HHAT HSD17B6 HTR2A ID1 ID3 IQCJ-SCHIP1 IRX3 ITPKB KLHDC3 LYST MARS1 MICU1 MTMR2 NR2F1 NTN1 NYNRIN OBSL1 PDGFRL PLA2G4A PLIN2 PLXNB1 PRXL2C PXDC1 RAB7B RDH10 RHOB RHOBTB1 SAMD11 SAV1 SGCE SMAD7 SNX30 SPRY1 SPTLC2 ST8SIA1 STEAP4 TBX18 TMEM167A TMEM45A TSLIG3A VSTM4 ZNF503

Column: 41598_2024_64364_MOESM1_ESM.pdf-15-PDPN
Genes (61): ANKRD28 APOL1 BCAR1 BICC1 BOK C3 CCL2 CD47 CDH2 CDKN2C CDON CDR2L CSGALNACT2 DCLK1 DYSF EPHB6 F10 FOXP1 GNB4 HERC4 HHAT HSD17B6 HTR2A ID1 ID3 IQCJ-SCHIP1 IRX3 ITPKB KLHDC3 LYST MICU1 MTMR2 NR2F1 NTN1 NYNRIN OBSL1 PDGFRL PLA2G4A PLIN2 PLXNB1 PRXL2C PXDC1 RAB7B RDH10 RHOB RHOBTB1 SAMD11 SAV1 SGCE SMAD7 SNX30 SPRY1 SPTLC2 ST8SIA1 STEAP4 TBX18 TMEM167A TMEM45A TSLIG3A VSTM4 ZNF503

Column: 41598_2024_64364_MOESM1_ESM.pdf-16-ENSG00000170370; 41598_2024_64364_MOESM1_ESM.pdf-16-EMX2
Genes (63): ACKR4 ACOT1 ACSS1 ADAM15 ADAMTSL4 ADH1B ALDH3B1 AMOT ATP10D ATP13A2 ATP8B4 BAG3 BTBD19 C11orf87 C11orf96 CEBPD CHSY3 CILP2 CLEC3B COL13A1 COXFA4 ENPP1 ETV6 FBLN7 FIBIN GRK5 HACD2 HPS5 HSPB3 IL17RD ITGA6 ITGB2 ITPRIP KDM5B KIFC3 MAP3K20 MKX MMP27 MSC NOX4 PEG10 PLPP4 PPP1R12A PRDM8 PRIM2 RFX8 RIN1 SLC35E2B SMCO4 SPATS2L SPOCD1 SYNC TACC2 TBC1D2 TLE1 TMEM208 TP53INP2 TUBB2A WWTR1 XG YIF1A ZNF395 ZNF589

Column: 41598_2024_64364_MOESM1_ESM.pdf-17-ENSG00000130956; 41598_2024_64364_MOESM1_ESM.pdf-17-HABP4
Genes (59): ADRA2A ANGPTL2 ARL4A ASPA AVPI1 BCAT1 CLEC2B CYP1B1 DACT3 DAD1 DPYD EBF1 EBF3 EGR2 ELFN1 ELL2 EMB EML6 EN1 EPB41L3 EVL FYCO1 GAS7 GNAI1 HGF HIC1 JMJD6 KAZN LITAF MAF MAP2K6 MKI67 MKNK2 MRTFA MYLIP NT5DC2 PDE7B PEDS1 PTPRG PTPRS RGS2 RNF130 RYBP SAMTOR SBF2 SERINC2 SGPL1 SIPA1L1 SLC38A12 SLC7A11 SYNE2 TRAF3IP2 TRANK1 TRNP1 TYMP WEE1 YARS1 YKT6 ZNF367

Column: 41598_2024_64364_MOESM1_ESM.pdf-18-ENSG00000103043; 41598_2024_64364_MOESM1_ESM.pdf-18-VAC14
Genes (63): ABCC4 AFF2 AMPD2 ANK1 ARHGAP24 ASPM AVEN BAALC C14orf132 C1QTNF2 CLIC3 COL21A1 CRLF1 CTTNBP2NL DUSP4 EFNA5 EFNB2 FAXDC2 FGF14 FIG4 FZD1 GARRE1 HACD4 HSDL2 HSPB6 ITGB8 KCNK6 KCNMA1 KCNQ3 KLF7 LDLRAD4 LIMD1 LURAP1L MTHFR PCDH19 PCNX2 PFKFB3 PIK3CD PLAC9 PLD1 PODXL POU2F2 PRKAB2 PSIP1 PTBP3 PTGES PTS RAB15 RAMP1 RETREG1 RGS3 SEC61B SELENOS SERINC5 SLC36A1 SLC52A2 SLC8B1 ST6GALNAC5 STARD13 STXBP6 SUSD6 TCF7 TOP2A

Column: 41598_2024_64364_MOESM1_ESM.pdf-19-ENSG00000106049; 41598_2024_64364_MOESM1_ESM.pdf-19-HIBADH
Genes (59): ACP2 ADGRD1 AFF3 AK5 ARRDC3 ATP6V0B ATP6V1G1 BCL7A CALHM5 CASK CLGN CMKLR1 DENND2B DIAPH2 DNMBP DOK6 DUSP5 EHBP1 EVA1A FHL3 FKBP14 FOSL1 GPR37 IER5 IKBIP IL1RAP IRX5 KRT19 MATN3 NDNF NECTIN3 NPTX1 NRN1 NUDT16 OLFM2 OSBPL5 P2RX7 PDGFC PDHB PI16 PSAT1 PSEN2 RELB RTN4RL1 SIPA1L2 SLC19A2 SLC26A2 SLC35E1 SPATA13 SPATA18 SRPRB STC1 TCN2 TIMM17A TIPARP TMEM35A TUFT1 UCK2 ZNF703

Column: 41598_2024_64364_MOESM1_ESM.pdf-20-ENSG00000164850; 41598_2024_64364_MOESM1_ESM.pdf-20-GPER1
Genes (61): ADGRG1 AK4 ARHGAP32 ARHGEF16 ATAD3A BMPR1B BOC CASP1 CDCP1 CDHR3 CHRM2 CREBRF CRYBG1 CRYM DENND4C DENND5B ENDOD1 ERCC2 EVA1B FKBP11 GABBR2 GALNT15 GCNT1 GDF5 GOLT1B GPRC5A GSTM3 HAPLN3 IL17RB KIF3C LEPR LONP1 MAP3K10 MSRB1 NALCN NCK2 NMD3 NR4A3 NSMAF NTAN1 ORMDL3 PCOLCE2 PCSK6 PHKA1 PLEKHG1 PPARA PTGER3 PTN PYROXD2 RAPGEF6 RIC1 S100A6 SELENOP SLC22A23 SLC43A2 SRA1 STEAP2 TAF13 TSHZ2 VWCE ZDHHC14

Column: 41598_2024_64364_MOESM1_ESM.pdf-21-ENSG00000162599
Genes (61): ACSS2 APOL6 ARHGAP18 ARPC4 CARHSP1 CD36 CDK2AP2 CENPE CHFR CPE CRMP1 CRYZ CSDC2 DENND2A DEPTOR EDA2R ETS2 F3 GALNT12 GJA5 HOXC8 IQGAP3 KIAA1217 KRTAP1-5 LOC102724428 LRRC2 LTBP4 MAPK8 MAPKAPK3 MSI2 MYORG NCKAP5L NDUFC2 NFATC2 NKIRAS2 NRAS PHLPP1 PPARG PPIC PPP2R5A PRKCE PRKG2 PRRT2 PTPRU SEC14L5 SEC61G SH2D5 SLC16A1 SLC35D1 SLC38A4 SLC43A3 SLC4A3 SNAI1 SNX33 SPATA17 SRGAP1 SYVN1 TCEA3 TLR4 TNFRSF10D TRIM47

Column: 41598_2024_64364_MOESM1_ESM.pdf-21-NFIA
Genes (60): ACSS2 APOL6 ARHGAP18 ARPC4 CARHSP1 CD36 CDK2AP2 CENPE CHFR CPE CRMP1 CRYZ CSDC2 DENND2A DEPTOR EDA2R ETS2 F3 GALNT12 GJA5 HOXC8 IQGAP3 KIAA1217 KRTAP1-5 LRRC2 LTBP4 MAPK8 MAPKAPK3 MSI2 MYORG NCKAP5L NDUFC2 NFATC2 NKIRAS2 NRAS PHLPP1 PPARG PPIC PPP2R5A PRKCE PRKG2 PRRT2 PTPRU SEC14L5 SEC61G SH2D5 SLC16A1 SLC35D1 SLC38A4 SLC43A3 SLC4A3 SNAI1 SNX33 SPATA17 SRGAP1 SYVN1 TCEA3 TLR4 TNFRSF10D TRIM47

Column: 41598_2024_64364_MOESM1_ESM.pdf-22-ENSG00000092010; 41598_2024_64364_MOESM1_ESM.pdf-22-PSME1
Genes (61): ACVR2A AGTRAP AIF1L ANO4 ARHGAP6 ARHGEF3 ATP2A3 CEP126 CHST11 COL24A1 CORIN CYCS DIPK1A EIF3J ENOSF1 ENTPD7 FAM110B FOS GEM GLCE GLI2 HSPA4L ID4 KLF5 LAMA3 MANSC1 MCU MFHAS1 MFSD12 MINAR1 MRTFB NAP1L3 NCAM2 NINJ2 NRBF2 OSBP2 P2RX4 PDE4D PHKG1 PID1 PIK3IP1 PITX2 PLEKHA7 PLEKHO2 PMAIP1 PREB PTPN1 PVR S100A3 SLC35F2 SMYD3 TBC1D10A TMEM106A TNFRSF14 TNFRSF1B TSKU UBA7 WNT2 XPC YIF1B ZBED1

Column: 41598_2024_64364_MOESM1_ESM.pdf-23-ENSG00000072506
Genes (60): B3GALNT1 B4GALT3 BBC3 BPGM C10orf105 C3orf18 CDK7 CEP55 CLEC2A CLIC2 CMIP COBLL1 DGKI DUT EEPD1 EIF4EBP1 EPHB2 ERF FANCE FGF5 FJX1 GMPPB HS3ST3A1 IRGQ ITIH3 LAMC2 MAK16 MAP3K5 MBNL3 MEOX2 MLLT11 MMP15 MXI1 NAALADL2 NAB1 NOVA1 NTRK2 OAF PEX13 PHETA2 PRR15 RAPGEF3 RASD1 SAA1 SCARA5 SERTAD1 SLC7A6 SQOR TAFA5 TBC1D1 TBL1X TFPI2 TMEM268 TMEM80 TNFSF4 TP53 TRPC6 UCP2 XRCC4 YIPF2

Column: 41598_2024_64364_MOESM1_ESM.pdf-23-HSD17B10
Genes (61): B3GALNT1 B4GALT3 BBC3 BPGM C10orf105 C3orf18 CDK7 CEP55 CLEC2A CLIC2 CMIP COBLL1 DGKI DUT EEPD1 EIF4EBP1 EPHB2 ERF FANCE FGF5 FJX1 GMPPB HS3ST3A1 IRGQ ITIH3 LAMC2 MAK16 MAP3K5 MBNL3 MEOX2 MLLT11 MMP15 MXI1 NAALADL2 NAB1 NOVA1 NTRK2 OAF PEX13 PHETA2 PRR15 RAPGEF3 RASD1 RFLNA SAA1 SCARA5 SERTAD1 SLC7A6 SQOR TAFA5 TBC1D1 TBL1X TFPI2 TMEM268 TMEM80 TNFSF4 TP53 TRPC6 UCP2 XRCC4 YIPF2

Column: 41598_2024_64364_MOESM1_ESM.pdf-24-ENSG00000133424; 41598_2024_64364_MOESM1_ESM.pdf-24-LARGE1
Genes (60): ABAT ACOX3 ADM2 ADSS1 ALDH1A3 ANKRD29 ANXA3 ARHGAP26 AXIN2 BDNF COL15A1 CSMD2 FGFR2 FLRT3 FRAS1 GMIP H1-2 IL13RA2 JAM2 KCNS2 LAMA5 LFNG MAN1C1 MC4R MCM4 MED8 MYPN NCOA7 NFIB NPNT PENK POGLUT2 PPP1R14A PRKD1 PROS1 PSG9 RAB3D RARA RELT RIT1 RORA SALL4 SEC14L2 SFRP1 SLC46A3 SNN SPINT2 STOML1 TCF7L2 TDG TG THSD4 TMEM132B TMT1A TSPAN18 ULBP2 WDR27 ZC3H12C ZNF385A ZNF408

Column: 41598_2024_64364_MOESM1_ESM.pdf-25-ENSG00000049246; 41598_2024_64364_MOESM1_ESM.pdf-25-PER3
Genes (57): ANGPTL4 ANKRD35 ARHGAP28 BLVRB CA5B CAMK1D CBX7 CCDC69 CEP78 CMYA5 DENND1B DNAJB5 DNAJB9 DTX3 ECI2 EGR1 ENOX1 FAM217B FAR2 GPD2 GPR180 GREB1L GSTM2 HECW2 KCNIP3 LDAF1 LRRC20 MAPK8IP1 MARVELD3 MREG MRPS7 NKIRAS1 NRXN2 NTMT1 PIP4P2 PLK3 POLM PRICKLE1 RASSF5 RNF121 SCG5 SLC1A4 SLC25A13 SLC27A3 SLC6A15 SNX4 STAMBPL1 SYPL2 TMEM132A TMEM171 TNFAIP6 TPX2 TYSND1 UBALD1 ZC3H12A ZDHHC1 ZPLD1

Column: 41598_2024_64364_MOESM1_ESM.pdf-26-ENSG00000160886; 41598_2024_64364_MOESM1_ESM.pdf-26-LY6K
Genes (61): ABCA1 ABHD17C ABTB3 ADGRL4 ADPRH AK9 AKR1C3 BAIAP2 BAIAP2L1 BCKDHB BCOR BNC1 CARD10 CCDC8 CCDC85A CDK18 COQ8A CSRNP1 DTX4 ERRFI1 GAL3ST4 HDIP1 HMGA2 HMGB2 HOMER1 IGF2BP1 INTU KIF20B KIRREL3 KLF11 KNL1 LIFR LIMD2 LRRC8D MITF MPPED2 MYO7B MYOZ1 NCAPG2 OBSCN OPCML PCDH10 PDCD1LG2 RIN3 ROS1 SASS6 SETBP1 SLC22A15 SLC35A2 SLC40A1 SNX24 SSX2IP STRADB TOP1MT TRMT2B VLDLR WLS XIRP1 XPNPEP2 ZNF365 ZNF397

Column: 41598_2024_64364_MOESM1_ESM.pdf-27-ENSG00000099998; 41598_2024_64364_MOESM1_ESM.pdf-27-GGT5
Genes (57): ACP5 ANKS3 ASTN2 BAK1 C6orf132 CH25H CNKSR3 COL23A1 CREB5 DDX49 DIS3L EFNB1 FOLR3 GALNT14 GPX3 GSTM5 HAS3 HIP1R HRH1 HSPA1B IL15RA IL27RA IMPA2 IRAK3 ITGB3 KCND3 KCNQ5 KCTD5 MBD4 NEMP1 NFIL3 NOCT P2RX6 PCED1B PFDN2 PLN PLPPR4 PRICKLE2 PTGER4 PTPRB PTPRE PYCR3 RBM24 SAMD12 SFRP4 SH3RF3 SLC49A3 SPTLC3 SSPN STARD10 STK32B TMEM120A TMEM200B TNFAIP8 UBASH3B UCN2 VWF

Column: 41598_2024_64364_MOESM1_ESM.pdf-28-ENSG00000221818; 41598_2024_64364_MOESM1_ESM.pdf-28-EBF2
Genes (57): ACTR3C ALDH6A1 ANO1 APBB1IP BCL2L11 CASKIN2 CCNB1 CD302 CD82 CLCA2 CMBL DNHD1 DUSP6 DYNC1I1 FCRLB FN3K GTF2IRD1 HAND2 HAUS7 HLX HMCES HTR1D IFIT2 IL15 IQCN ISG15 KIZ LIPC LNX2 METTL8 MT1E NEK11 NIPAL4 PBK PDCL3 PMM2 RASGRF2 RDH5 RESF1 RGS16 RIPOR3 ROGDI S1PR1 SIK1 SLC17A7 SLC35A3 SLC35G2 SNX11 SPEF2 STON1 TENT5C TIMM8B USH2A VWA1 ZCCHC2 ZNF513 ZNF697

Column: 41598_2024_64364_MOESM1_ESM.pdf-29-ENSG00000136367
Genes (52): ABLIM1 ACCS ALS2CL ANKDD1A ARRDC4 C5 CAND2 CAPS CCDC136 CMC2 CPNE8 CXCL8 DAB1 DIPK2A ERMP1 F2RL2 FPR1 GCH1 GPR17 HOXC4 ISG20 KANK4 KLK4 KRT34 LAMA1 LGALS9 LRRC61 LRRC8C MELTF MOCOS MPLKIP NAT14 NEURL1B NME1 NRCAM PAX6 PAX8 PDGFA PPIL1 PPP1R3G PTGER2 RMDN2 RRM2 STAMBP SULT4A1 SYDE2 TDO2 THBD TNFSF10 TSPOAP1 TYMS ZNF579

Column: 41598_2024_64364_MOESM1_ESM.pdf-29-ZFHX2
Genes (53): ABLIM1 ACCS ALS2CL ANKDD1A ARRDC4 C5 CAND2 CAPS CCDC136 CMC2 CPNE8 CXCL8 DAB1 DIPK2A ERMP1 F2RL2 FPR1 GCH1 GPR17 HOXC4 ISG20 KANK4 KLK4 KRT34 LAMA1 LGALS9 LRRC61 LRRC8C MELTF MOCOS MPLKIP NAT14 NEURL1B NME1 NRCAM PALM2AKAP2 PAX6 PAX8 PDGFA PPIL1 PPP1R3G PTGER2 RMDN2 RRM2 STAMBP SULT4A1 SYDE2 TDO2 THBD TNFSF10 TSPOAP1 TYMS ZNF579

Column: 41598_2024_64364_MOESM1_ESM.pdf-30-ENSG00000108602; 41598_2024_64364_MOESM1_ESM.pdf-30-ALDH3A1
Genes (52): A2M BDKRB1 CAB39L CD320 CSF2RB DENND2D DHRS3 DLGAP5 EAF1 EYA2 FAH FIBCD1 FNTB FRMD5 FRRS1 GALM GLDN GUCY1B1 HCFC1R1 HEXD HOXA13 HOXB5 KCNK1 KIAA1671 KIAA1755 KIAA1958 LUZP2 LY96 MAP7 MSTO1 NOXA1 NPAS1 NSMCE4A NYAP1 ODAD2 PCBP3 PLCB1 PRIMPOL RAB38 RABAC1 RALGPS1 RGS10 RHBDF2 RNF152 SDF2L1 SLC25A27 SLC35E4 SSBP2 TLL2 TMEM117 TP63 WDFY2

Column: 41598_2024_64364_MOESM1_ESM.pdf-31-ENSG00000128655; 41598_2024_64364_MOESM1_ESM.pdf-31-PDE11A
Genes (49): ADAMTS6 ANKFN1 BBOF1 BMP6 BUB1 C1QTNF3 CACNA1D CDK1 CENPW CHRDL1 COX17 DNAL1 DUSP23 FES GPRASP1 HAS1 IFIH1 IRF2 KIF11 KIF20A KIFC1 LMNB1 MOB3B MX2 NAP1L5 NCAPG NOL4L NPAS4 NPR1 OSGIN1 PLCH1 PORCN PROCR RAP1GAP2 RIPK3 SCUBE2 SEC31B SERP2 SLC9A5 SORL1 SPAG5 TCF7L1 TCIM TDRD6 TEAD4 TMEM160 TRIM14 TXLNB ZNF277

Column: 41598_2024_64364_MOESM1_ESM.pdf-32-ENSG00000097046; 41598_2024_64364_MOESM1_ESM.pdf-32-CDC7
Genes (49): ACTG2 ADORA2B AKAP5 ATP8A1 B4GALNT3 CAMKK1 CENPI CFD CXCL1 DDX60 DRC11 DZIP1L FAM111B FAM171A2 FANCI GTSE1 IFIT3 JAKMIP3 KCNK15 KIF21A MARCKSL1 MECOM MED27 MPP3 NLGN1 ORMDL2 PADI2 PIM1 PLCL2 PRAF2 PRDM1 PRELID3A PRR11 PRUNE1 PUDP RAB3IP RAET1G RAVER2 ROBO3 SCNN1D SGCG SLA SLC16A4 SLC1A7 SLC30A2 SLFNL1 ST6GAL2 SYT7 TTK

Column: 41598_2024_64364_MOESM1_ESM.pdf-33-ENSG00000180769; 41598_2024_64364_MOESM1_ESM.pdf-33-WDFY3-AS2
Genes (50): ABRAXAS1 ADCY4 ARHGAP27 ARRB1 ARTN CCDC200 CD58 CDCA7 CDCA8 CILP CNNM1 FCMR FKBP5 HR IGSF9B IL21R ILDR2 KCNJ12 L3MBTL1 LHX9 MRAP2 NCALD NINJ1 PDE4B PKP3 PLAAT3 PLGRKT PLK1 PRDM6 PSMB9 PTER PTPRN PYCARD RAB27B RFFL RNF157 SERPINB2 SLC2A11 SLC33A2 SMAD1 SMKR1 SPATA7 SPIRE2 STON2 TMEM229B TSPAN15 UBE2QL1 YRDC ZNF714 ZNF93

Column: 41598_2024_64364_MOESM1_ESM.pdf-34-ENSG00000130653
Genes (46): APLN AR BRCA1 C2 C21orf91 CASTOR2 CDKN3 CFAP57 CFAP69 CYB5R5 DUSP2 DYRK4 EBPL ENKD1 ERG EVI2A F13A1 F2RL1 FAHD2B FAM149A FAM174A FOXF2 HELLS HJURP HRCT1 IGFBP2 ISLR2 KCNJ6 LMO2 METTL27 MPV17L2 OMD PPFIA3 PRSS51 RAC2 RNASET2 SHC3 SIX2 SLC47A1 SPATA6 STOX2 TGFB2 TMDD1 TMEFF1 ZFP14 ZNF581

Column: 41598_2024_64364_MOESM1_ESM.pdf-34-PNPLA7
Genes (46): APLN AR BRCA1 C2 C21orf91 CASTOR2 CDKN3 CFAP57 CFAP69 CYB5R5 DUSP2 DYRK4 EBPL ENKD1 ERG EVI2A F13A1 F2RL1 FAHD2B FAM149A FAM174A FOXF2 HELLS HJURP HRCT1 IGFBP2 IGSF9B ISLR2 KCNJ6 LMO2 METTL27 MPV17L2 OMD PPFIA3 PRSS51 RAC2 RNASET2 SHC3 SIX2 SLC47A1 SPATA6 STOX2 TGFB2 TMEFF1 ZFP14 ZNF581

Column: 41598_2024_64364_MOESM1_ESM.pdf-35-ENSG00000162650
Genes (44): ACSS3 ANTKMT APLP1 APOBEC3G ARHGEF19 CFB CHEK2 CHRNA9 CNIH3 CYGB DISC1 DPY19L2 ENTPD1 EVI2B EZH2 FAIM2 GARNL3 LRTM3 MAPT NEIL3 NPHP1 PLCXD3 RAD51AP1 RASGRP1 RGS19 RXFP1 SAA2 SLC18B1 SLC25A45 SLX9 SNRNP25 SORD SP9 TENT5B TFAP4 TMEM71 TRABD2A UBE2C WDR76 WNT16 WSCD2 ZCWPW1 ZNF680 ZNF85

Column: 41598_2024_64364_MOESM1_ESM.pdf-35-ATXN7L2
Genes (45): ACSS3 ANTKMT APLP1 APOBEC3G ARHGEF19 CFB CHEK2 CHRNA9 CNIH3 CYGB DISC1 DPY19L2 ENTPD1 EVI2B EZH2 FAIM2 GARNL3 LRTM3 MAPT NEIL3 NPHP1 PLCXD3 RAD51AP1 RASGRP1 RGS19 RXFP1 SAA2 SLC18B1 SLC25A45 SLX9 SNRNP25 SORD SP9 TBC1D7 TENT5B TFAP4 TMEM71 TRABD2A UBE2C WDR76 WNT16 WSCD2 ZCWPW1 ZNF680 ZNF85

Column: 41598_2024_64364_MOESM1_ESM.pdf-36-ENSG00000128645; 41598_2024_64364_MOESM1_ESM.pdf-36-HOXD1
Genes (42): ADA2 ADH1C ADH4 ARHGAP20 BCL3 BMP4 BUB1B CAPN6 CCDC18 CCNB2 CD24 DNAI3 ERAP2 FRAT1 FSCN2 GRIN2D IGFBPL1 LSP1 METTL1 MROH6 MT1X MYRIP PHACTR1 PHYHD1 PLEKHG3 POLR1G PPM1H PTPRH RASGRP2 RASL12 RASSF7 RBM38 RFX2 SDSL SMPD3 SPRED3 TGM1 TM4SF20 TMEM130 VSTM2L XDH ZNF48

Column: 41598_2024_64364_MOESM1_ESM.pdf-37-ENSG00000102931; 41598_2024_64364_MOESM1_ESM.pdf-37-ARL2BP
Genes (44): ABCA10 AGFG2 ALG9 CCDC148 CCDC15 CCDC54 CCDC74B CDC20 CEACAM19 CETP CFAP70 DEPDC1 DHRS13 DMD EGLN3 FGF9 GRP INSC JMJD4 KAZALD1 KCNJ5 KLHL41 LY75 MCM8 NEIL1 OVCH1 PLK4 PLXDC1 PTTG1 RGS17 SCIN SHISA9 SINHCAF SKA3 SLC71A1 SOCS2 SPTBN4 THEM6 TIPE1 TLE2 TRIM9 ZMAT1 ZNF35 ZNF649

Column: 41598_2024_64364_MOESM1_ESM.pdf-38-ENSG00000171724; 41598_2024_64364_MOESM1_ESM.pdf-38-VAT1L
Genes (47): ADAM11 ADAMTS9 ADH1A AKAP19 CALB2 CBLN3 CCDC122 CCL26 CDH23 CELSR2 CHST6 CIP2A CITED4 CYP26B1 FCRLA GAD1 GLCCI1 GOLGA6L9 GRIN2A ICAM5 INKA1 JCHAIN MRGPRE MYOM3 NECTIN4 NEK10 NKX3-1 NUDT11 PCDH12 PDK4 PDZD2 PGA5 PLEK2 PSCA RAB6B RABL2A RASSF9 RND2 RNF227 SH3TC2 SHROOM4 SORBS1 ULBP1 USP44 XIRP2 ZNF396 ZNF648

Column: 41598_2024_64364_MOESM1_ESM.pdf-39-ENSG00000223519; 41598_2024_64364_MOESM1_ESM.pdf-39-KIF28P
Genes (39): ANKEF1 ASB2 BANK1 BATF2 BRCA2 CDCA3 CKAP2L CYFIP2 CYP11A1 DCLK3 DYNLT5 E2F2 EFCAB13 HOXB9 JAK3 KBTBD11 KCNA7 KIF14 KIF6 KLF15 KLHL15 KRT17 LCTL LVRN MMRN2 NPC1L1 PITPNM3 PLAAT4 PTPN22 RMI2 RPS6KA5 SEMA3G SLF1 SMIM10 SNCG SPC24 ST8SIA2 TRPC4 ZNF107

Column: 41598_2024_64364_MOESM1_ESM.pdf-40-ENSG00000148985
Genes (43): ADH6 AK7 AKNAD1 ANXA8L1 AQP3 C10orf90 CCDC126 CENPH CLDN14 EIF3CL ESPL1 FRRS1L GDPD3 GOLGA8M GSG1 IFI44L IL22RA1 IL4I1 ITPR1 LRATD1 LTC4S MYO15B NUF2 PASK PRRG3 PTGER1 RAB17 RAPGEF5 REM2 RTKN2 SEPTIN3 SFMBT1 SHCBP1 SLC38A11 SPC25 SRGAP3 SYNDIG1 SYT12 TLR3 TMEM102 TPD52L1 TRAF1 WNT2B

Column: 41598_2024_64364_MOESM1_ESM.pdf-40-PGAP2
Genes (42): ADH6 AK7 AKNAD1 ANXA8L1 AQP3 C10orf90 CCDC126 CENPH CLDN14 EIF3CL ESPL1 FRRS1L GDPD3 GOLGA8M GSG1 IFI44L IL22RA1 IL4I1 ITPR1 LRATD1 LTC4S MYO15B NUF2 PASK PRRG3 PTGER1 RAB17 RAPGEF5 REM2 RTKN2 SFMBT1 SHCBP1 SLC38A11 SPC25 SRGAP3 SYNDIG1 SYT12 TLR3 TMEM102 TPD52L1 TRAF1 WNT2B

Column: 41598_2024_64364_MOESM1_ESM.pdf-41-ENSG00000228536
Genes (35): AIFM3 ANKRD30B BCAS1 C3orf80 C8B CARD9 CCDC191 CCNE2 CENPA CFAP263 CLSTN2 CORO7 DBNDD1 DNALI1 EMCN FBXW10 GPR26 IFITM10 IGF1 IL17RE NRROS PARP12 PCSK2 PGF POLG2 PPFIA4 PREX1 SERHL2 SHB TCEAL7 TIMP4 TMEM169 TMEM26 TNK1 U2AF1

Column: 41598_2024_64364_MOESM1_ESM.pdf-41-AL513283_1
Genes (36): AIFM3 ANKRD30B BCAS1 C3orf80 C8B CARD9 CCDC191 CCNE2 CENPA CFAP263 CLSTN2 CORO7 DBNDD1 DNALI1 EMCN FBXW10 GPR26 IFITM10 IGF1 IL17RE NOX5 NRROS PARP12 PCSK2 PGF POLG2 PPFIA4 PREX1 SERHL2 SHB TCEAL7 TIMP4 TMEM169 TMEM26 TNK1 U2AF1

Column: 41598_2024_64364_MOESM1_ESM.pdf-42-ENSG00000253194; 41598_2024_64364_MOESM1_ESM.pdf-42-AL137009_1
Genes (38): AGMAT ALG1L2 CCNF CD22 CES1 COL6A6 DBP EFR3B EPYC FRK GKAP1 HAND1 IGF2BP3 KCNAB1 KL LDHD MORN3 NAALAD2 NME5 NPIPA5 PDF PHF7 PTK2B RAB11FIP4 RAET1E RBM47 RNF207 RRAGD RTL3 SCARF1 SLCO2A1 SLCO4A1 TEX9 TRIM46 TSPAN32 ZNF483 ZNF487 ZNF823

Column: 41598_2024_64364_MOESM1_ESM.pdf-44-ENSG00000138395; 41598_2024_64364_MOESM1_ESM.pdf-44-CDK15
Genes (40): ADAMTS16 ALDH1A2 APOL4 AQP9 BIRC3 CALCRL CARMIL3 CDC14A CDC50B COXFA4L3 CRACR2A DRAXIN E2F8 ENDOU ESCO2 FBXO43 FCER1G FER1L6 ILK LEP LIMS4 LRRC75A LRRCC1 LYPD3 MYEF2 MYEOV NETO2 P3H2 POLA2 PRKAR2B PRSS35 RFC3 RNF144A SERF1B SLC23A3 SLC52A1 SSC4D TMEM184A TUBB3 VWA5A

Column: 41598_2024_64364_MOESM1_ESM.pdf-45-ENSG00000106809; 41598_2024_64364_MOESM1_ESM.pdf-45-OGN
Genes (41): ABHD14A ARMH1 C1QL1 CIMIP1 CLMB DCST1 DYNLT2 EYA1 FABP5 FAT3 GAREM1 GFRA2 GIMAP2 IQCK ITPKA KRT14 LGI1 MIS18A MYH1 NCF2 NKX2-5 NPIPB2 NTNG1 OPN3 OVGP1 PARP8 PSG4 RHBDL1 RIMS4 SAPCD2 SERPINB9 STRIP2 SYN3 TNFSF18 TRPM6 TRPV1 WSCD1 XRCC2 ZDHHC23 ZNF221 ZNF704

Column: 41598_2024_64364_MOESM1_ESM.pdf-47-ENSG00000085999; 41598_2024_64364_MOESM1_ESM.pdf-47-RAD54L
Genes (36): ADCY1 ATP1A2 ATP8B3 CCDC30 CDH1 FAAH FGF13 FRMPD3 GSAP HERC6 KIF27 KLHL38 LEF1 LZTS1 MTFR2 NCAPH NTRK3 PALM2AKAP2 PNMA3 PPP1R9A PTCH1 RELL1 RNF125 RNF128 RYR3 SELENOV SEMA4D SLC2A8 SMIM11 STKLD1 TACSTD2 TBC1D3E TM4SF1 TPPP3 TYRP1 ZNF573

Column: 41598_2024_64364_MOESM1_ESM.pdf-48-ENSG00000275178
Genes (34): AARD ADAP2 BHLHE41 C10orf143 C13orf46 CAPS2 CHD9NB CSGALNACT1 DERL3 EPHA3 FOXD4L1 GCKR GRHL1 GSDMC HTR7 JMJD7-PLA2G4B KBTBD3 MAST1 MFSD2A MYL3 NKAIN1 NKX2-6 NMNAT2 NR6A1 PPARGC1A PRKCZ RGS20 SHC4 SKA1 SRRM3 TNNC2 TRIL ZBED3 ZNF665

Column: 41598_2024_64364_MOESM1_ESM.pdf-48-AC018529_1
Genes (34): AARD ADAP2 BHLHE41 C10orf143 C13orf46 CAPS2 CASP12 CSGALNACT1 DERL3 EPHA3 FOXD4L1 GCKR GRHL1 GSDMC HTR7 JMJD7-PLA2G4B KBTBD3 MAST1 MFSD2A MYL3 NKAIN1 NKX2-6 NMNAT2 NR6A1 PPARGC1A PRKCZ RGS20 SHC4 SKA1 SRRM3 TNNC2 TRIL ZBED3 ZNF665

Column: 41598_2024_64364_MOESM1_ESM.pdf-49-gene_id
Genes (62): ACTA2 ACTN4 ADAMTS1 ADAMTS5 ADM AEBP1 AHNAK2 AKR1B1 ANPEP APCDD1 C1orf198 C3 CALD1 CCDC80 CCL2 CCN4 CEMIP CLDN11 COL7A1 COL8A2 COMP CXCL1 CXCL8 DCN DPP4 DSP ELN FBXO32 FLNA GPC1 HSPB1 IER3 IGFBP3 IL1R1 IL6 ITGB5 ITGBL1 LMO7 MME MMP1 MMP3 MYO1D MYOF NAMPT NRP1 NTN1 PALLD PDGFRA PDPN PFKFB3 PRELP PRSS23 PTTG1IP RECK RND3 SLC39A14 SYNPO2 TIMP1 TNS1 TPM2 WNT5A WTAP

Column: 41598_2024_64364_MOESM1_ESM.pdf-49-gene_name
Genes (63): ACTA2 ACTN4 ADAMTS1 ADAMTS5 ADM AEBP1 AHNAK2 AKR1B1 ANPEP APCDD1 C1orf198 C3 CALD1 CCDC80 CCL2 CCN4 CEMIP CLDN11 COL7A1 COL8A2 COMP CXCL1 CXCL8 DCN DPP4 DSP ELN FBXO32 FLNA GPC1 HSPB1 IER3 IGFBP3 IL1R1 IL6 ITGB5 ITGBL1 LMO7 MME MMP1 MMP3 MYO1D MYOF NAMPT NRP1 NTN1 PALLD PDGFRA PDPN PFKFB3 PRELP PRSS23 PTTG1IP RECK RND3 SLC39A14 SOD2 SYNPO2 TIMP1 TNS1 TPM2 WNT5A WTAP
